Source: Rummagene, which extracts columns of genes from supplementary tables. Genes are given as human symbols even where the study used another organism, and not in the table's order.

Genes (7): IL6, CCL2, HMOX1, NQO1, IL1A, GAPDH, GCLC
Column: v1.xml-Table_I-Gene

Paper: PMC6647035
